Paper: PMC5945295
Source: Rummagene, which extracts columns of genes from supplementary tables. Genes are given as human symbols even where the study used another organism, and not in the table's order.

Column: v1.xml-Table_2-Gene
Genes (13): ABCA4 DSP GCKR KCNE2 LHX4 MC4R MSH6 MYBPC3 MYH7 SCN5A SERPINA10 VWF ZEB1
